Paper: PMC8515758
Gene lists read by software from the paper's tables and supplementary files (Rummagene). Names were converted to human gene symbols, whatever the organism studied; row order is not kept.

Column: 12906_2021_Article_3435.nxml--Gene_names_primary
Caption: cells. Two thousand nine hundred seventeen proteins were identified in the control group, and 30**1**  List of deregulated proteins in LPS-stimulated synovial cellsHSPH1FASNWASHC3TUBB1PPICWASHC5THBS1LMO7PALLDPLBD2MCUPRAF2UBQLN1PDLIM7ACOT7ACOT9TUBA1AUCHL3GLO1NMT1OXCT1LAMTOR5RPS15LONP1GRSF1PITRM1GNPDA2HSPA4MAPRE1ATP5PBPNPHBA1; HBA2PSMD6ALBLIMA1NEDD8ARSBLETM1COL6A1NSFL1CTIMM13HNRNPH2LHPPCOL6A3SLC9A3R1RBM3FKBP8TOMM70CD151ATP6V1G1CDC42TXNDC17CPPED1KHDRBS1NDUFA9MTX2TTYH3NOMO2NOMO3ASS1BANF1LYPLA2ABRACLNONOFDPSGMFBRPEPTGESNAMPTNARS1ECPASPEPDRRASITIH1AKR1B1SCAMP3CTSLTWF2SOD2ATP1B3SAMHD1TMED5SQSTM1TMX3CBR3BSGPTBP1DRG1RRAGASPCS3ERO1APSME2MOGSGMPPBEIF2AK2FTH1ARF4WARS1RACK1ERAP1OXSR1PFKLSLC3A2PROCRHLA-ACCT4
Genes (105): ABRACL, ACOT7, ACOT9, AKR1B1, ALB, ARF4, ARSB, ASS1, ATP1B3, ATP5PB, ATP6V1G1, BANF1, BSG, CBR3, CCT4, CD151, CDC42, COL6A1, COL6A3, CPPED1, CTSL, DRG1, ECPAS, EIF2AK2, ERAP1, ERO1A, FASN, FDPS, FKBP8, FTH1, GLO1, GMFB, GMPPB, GNPDA2, GRSF1, HLA-A, HNRNPH2, HSPA4, HSPH1, ITIH1, KHDRBS1, LAMTOR5, LETM1, LHPP, LIMA1, LMO7, LONP1, LYPLA2, MAPRE1, MCU, MOGS, MTX2, NAMPT, NARS1, NDUFA9, NEDD8, NHERF1, NMT1, NOMO2, NOMO3, NONO, NSFL1C, OXCT1, OXSR1, PALLD, PDLIM7, PEPD, PFKL, PITRM1, PLBD2, PNP, PPIC, PRAF2, PROCR, PSMD6, PSME2, PTBP1, PTGES, RACK1, RBM3, RPE, RPS15, RRAGA, RRAS, SAMHD1, SCAMP3, SLC3A2, SOD2, SPCS3, SQSTM1, THBS1, TIMM13, TMED5, TMX3, TOMM70, TTYH3, TUBA1A, TUBB1, TWF2, TXNDC17, UBQLN1, UCHL3, WARS1, WASHC3, WASHC5
